Source: Rummagene, which extracts columns of genes from supplementary tables. Genes are given as human symbols even where the study used another organism, and not in the table's order.

Genes (12): ATG16L1, BSN, CDKAL1, CLEC16A, FTO, IGF2BP2, KCNJ11, NAA25, PPARG, RSBN1, SLC30A8, TCF7L2
Column: 1755-8794-1-22.nxml--Unnamed_5
Caption: The 25 SNPs from Table **1**  Worldwide risk allele frequencies and global Fst for 25 disease-associated SNPs typed in the CEPH-HGDP panelGene4ATG16L1CDKN2A/2BCDKAL1IL23KIAA0350SLC30A8C12orf30PPARGIGF2BP2KCNJ11RSBN1TCF7L2BSNFTO

Paper: PMC2440747
